Paper: PMC8850410
Gene lists read by software from the paper's tables and supplementary files (Rummagene). Names were converted to human gene symbols, whatever the organism studied; row order is not kept.

Column: fvets-08-829872.nxml--Unnamed_0
Caption: decapentaplegic homolog 1(SMAD1) (P < 0.01) in LP were higher than that from CON (**Table 3**)  The effect of low protein diet on gene expression in bone metabolismBGLAPRANKLMMP16LRP6ALPLLRP5β-CateninSMAD1BMP2VDROPG
Genes (10): ALPL, BGLAP, BMP2, LRP5, LRP6, MMP16, SMAD1, TNFRSF11B, TNFSF11, VDR
